Paper: PMC9013031
Source: Rummagene, which extracts columns of genes from supplementary tables. Genes are given as human symbols even where the study used another organism, and not in the table's order.

Column: 12920_2022_1230_MOESM2_ESM.doc-0-Gene
Caption: The TO panel reported **2**  Additional file 2: Table S2. List of all short variants identified by the two panels with all pertinent information
Genes (85): ABL1, ACVR1B, AKT1, ALK, APC, AR, ARID1A, ASXL1, ATM, ATR, AXIN1, BLM, BRAF, BRCA1, BRCA2, CASP8, CCND1, CDH1, CDKN2A, CEBPA, CHEK2, CTNNB1, CYP2D6, DPYD, EGFR, EP300, ERBB2, ERBB3, FBXW7, FGFR2, FGFR3, FGFR4, FLT3, FLT4, GATA1, GATA3, GNAQ, GRIN2A, HNF1A, HRAS, IDH2, IGF1R, IGF2R, JAK2, KDM6A, KEAP1, KIT, KRAS, MAP3K1, MEN1, MET, MSH2, MTOR, MYC, NF1, NFE2L2, NOTCH2, NOTCH3, NOTCH4, NTRK3, PALB2, PAX5, PDGFRA, PDGFRB, PIK3CA, PMS2, POLE, PTCH1, PTEN, PTPN11, RB1, RET, SETD2, SF3B1, SMAD4, SMARCA4, SMO, SRC, STK11, TERT, TET2, TP53, TSC1, TSHR, WT1

Column: 12920_2022_1230_MOESM4_ESM.docx-0-Common_92_genes_in_both_TO_and_TN_panels_1
Caption: analysis on short variants in the 92 genes covered in both panels (Additional file **4**)  Additional file 4: Table S4. List of the 92 genes covered by the two panels
Genes (10): ABL1, AKT1, AKT2, AKT3, ALK, APC, ARAF, ARID1A, ATM, AXIN1

Column: 12920_2022_1230_MOESM4_ESM.docx-0-Common_92_genes_in_both_TO_and_TN_panels_2
Caption: analysis on short variants in the 92 genes covered in both panels (Additional file **4**)  Additional file 4: Table S4. List of the 92 genes covered by the two panels
Genes (10): BAP1, BRAF, BRCA1, BRCA2, CCND1, CDK4, CDKN2A, CHEK2, CREBBP, CTNNB1

Column: 12920_2022_1230_MOESM4_ESM.docx-0-Common_92_genes_in_both_TO_and_TN_panels_3
Caption: analysis on short variants in the 92 genes covered in both panels (Additional file **4**)  Additional file 4: Table S4. List of the 92 genes covered by the two panels
Genes (10): DDR2, EGFR, EP300, ERBB2, ERBB3, ERBB4, ESR1, EZH2, FBXW7, FGFR1

Column: 12920_2022_1230_MOESM4_ESM.docx-0-Common_92_genes_in_both_TO_and_TN_panels_4
Caption: analysis on short variants in the 92 genes covered in both panels (Additional file **4**)  Additional file 4: Table S4. List of the 92 genes covered by the two panels
Genes (10): FGFR2, FGFR3, FGFR4, FLT3, GNA11, GNAQ, GNAS, HRAS, IDH1, IDH2

Column: 12920_2022_1230_MOESM4_ESM.docx-0-Common_92_genes_in_both_TO_and_TN_panels_5
Caption: analysis on short variants in the 92 genes covered in both panels (Additional file **4**)  Additional file 4: Table S4. List of the 92 genes covered by the two panels
Genes (10): IGF1R, IL7R, JAK1, JAK2, JAK3, KDM6A, KIT, KRAS, MAP2K1, MAP2K2

Column: 12920_2022_1230_MOESM4_ESM.docx-0-Common_92_genes_in_both_TO_and_TN_panels_6
Caption: analysis on short variants in the 92 genes covered in both panels (Additional file **4**)  Additional file 4: Table S4. List of the 92 genes covered by the two panels
Genes (10): MAP2K4, MAP3K1, MDM2, MDM4, MET, MLH1, MSH2, MTOR, MYC, MYCN

Column: 12920_2022_1230_MOESM4_ESM.docx-0-Common_92_genes_in_both_TO_and_TN_panels_7
Caption: analysis on short variants in the 92 genes covered in both panels (Additional file **4**)  Additional file 4: Table S4. List of the 92 genes covered by the two panels
Genes (10): NF1, NFE2L2, NOTCH1, NOTCH2, NOTCH3, NRAS, NTRK1, NTRK2, NTRK3, PALB2

Column: 12920_2022_1230_MOESM4_ESM.docx-0-Common_92_genes_in_both_TO_and_TN_panels_8
Caption: analysis on short variants in the 92 genes covered in both panels (Additional file **4**)  Additional file 4: Table S4. List of the 92 genes covered by the two panels
Genes (10): PBRM1, PDGFRA, PDGFRB, PIK3CA, PIK3R1, PIK3R2, PTCH1, PTEN, RAF1, RB1

Column: 12920_2022_1230_MOESM4_ESM.docx-0-Common_92_genes_in_both_TO_and_TN_panels_9
Caption: analysis on short variants in the 92 genes covered in both panels (Additional file **4**)  Additional file 4: Table S4. List of the 92 genes covered by the two panels
Genes (10): RET, ROS1, SETD2, SMAD4, SMARCA4, SMARCB1, SMO, STAT3, STK11, TP53
